Paper: PMC12630338
Source: Rummagene, which extracts columns of genes from supplementary tables. Genes are given as human symbols even where the study used another organism, and not in the table's order.

Column: main.nxml-Table_1-Sample_ID
Genes (15): RPS19, RPS26, RPS18, RPS5, FAU, HTR1E, RPS16, PSMD1, RPS21, RPS24, RPS15, RPS20, RPS23, RPS17, RPS29
